Paper: PMC5039799
Gene lists read by software from the paper's tables and supplementary files (Rummagene). Names were converted to human gene symbols, whatever the organism studied; row order is not kept.

Column: 12864_2016_3096_MOESM14_ESM.xlsx-82RFC-1-geneID; 12864_2016_Article_3096.nxml--Subfamily; 12864_2016_3096_MOESM13_ESM.xlsx-82mtissue-1-geneID
Caption: PxABCs in the P. xylostella genome [27], we identified 82 ABC transporter genes (Table **1**)  Description of subfamily-based ABC transporter genes identified in the P. xylostella genomeABCA1ABCA2ABCA3ABCA4ABCA5ABCA6ABCA7ABCA8ABCA9ABCA10ABCA11ABCA12ABCA13ABCA14ABCA15ABCB1ABCB2ABCB3ABCB4ABCB5ABCB6ABCB7ABCB8ABCB9ABCB10ABCB11ABCB12ABCB13ABCB14ABCC1ABCC2ABCC3ABCC4ABCC5ABCC6ABCC7ABCC8ABCC9ABCC10ABCC11ABCC12ABCC13ABCC14ABCC15ABCC16ABCC17ABCC18ABCC19ABCC20ABCC21ABCD1ABCD2ABCD3ABCE1ABCF1ABCF2ABCF3ABCG1ABCG2ABCG3ABCG4ABCG5ABCG6ABCG7ABCG8ABCG9ABCG10ABCG11ABCG12ABCG13ABCG14ABCG15ABCG16ABCG17ABCG18ABCG19ABCH1ABCH2ABCH3ABCH4ABCH5ABCH6
Genes (47): ABCD3 ABCE1 ABCB6 ABCB9 ABCC9 ABCC10 ABCC2 ABCC5 ABCA7 ABCF2 TAP1 ABCG4 ABCD2 ABCC4 ABCA3 ABCB4 ABCG5 ABCC8 ABCA6 ABCB5 ABCB10 ABCA13 ABCC6 ABCA8 ABCA9 ABCA12 ABCB8 CFTR TAP2 ABCC3 ABCD1 ABCC11 ABCG8 ABCG1 ABCA2 ABCB1 ABCA5 ABCG2 ABCC12 ABCF3 ABCF1 ABCA1 ABCA4 ABCB11 ABCA10 ABCC1 ABCB7
